Paper: PMC4609115
Gene lists read by software from the paper's tables and supplementary files (Rummagene). Names were converted to human gene symbols, whatever the organism studied; row order is not kept.

Column: 12879_2015_Article_1176.nxml--Unnamed_0
Caption: 84 genes tested using the Human Th17 for Autoimmunity and Inflammation PCR array (SABioscience), **2**  Fold changes in mRNA levels of immune mediators altered in African AIDS patients and in patients with IBDFCCytokines and ChemokinesTNF-αIL-1βIL-8IL-10IL-18TGF-β1CCL2CCL22CXCL2ReceptorsIL12Rβ1TLR4IL6RIL17REIL17RβTranscription FactorsSOCS1SOCS3S1PR1TBX21YY1CLEC7
Genes (13): CCL2 CCL22 CXCL2 IL10 IL17RE IL18 IL6R S1PR1 SOCS1 SOCS3 TBX21 TLR4 YY1
